Source: Rummagene, which extracts columns of genes from supplementary tables. Genes are given as human symbols even where the study used another organism, and not in the table's order.

Genes (6): DNMT3B FUT4 GABRB3 NANOG REXO2 SOX2
Column: SCI2016-6901286.nxml--Positive_markers
Caption: surface markers and pluripotency markers of UC-MSCs has been investigated extensively (Tables 1 and **2**)  The expression of pluripotency markers on UC-MSCs (according to [2, 7–11])REX2GD2SOX2NANOGTra-1-60Tra-1-81SSEA-1DNMT3BGABRB3

Genes (8): ALCAM CD58 CD59 CDH2 ITGB3 NT5E THY1 VCAM1
Column: SCI2016-6901286.nxml--Contradictory_data

Genes (5): CDH5 ICAM1 KIT MCAM VCAM1
Column: SCI2016-6901286.nxml--Negative_markers

Genes (8): CD14 CD19 CD33 CD34 CD38 CD40 PECAM1 PTPRC
Column: SCI2016-6901286.nxml--Unnamed_3

Genes (8): CD53 CD80 CD86 ICAM3 ITGA1 NCAM1 PROM1 TFRC
Column: SCI2016-6901286.nxml--Unnamed_4

Paper: PMC5019943
